Paper: PMC12000227
Source: Rummagene, which extracts columns of genes from supplementary tables. Genes are given as human symbols even where the study used another organism, and not in the table's order.

Column: ECE3-15-e71307-s001.docx-1-Gene
Genes (162): TOR3A CD80 GFI1 CNNM2 HMBOX1 ZBTB49 CDKL1 PTPRD SPTB LMNB2 NRP2 ZMYND12 SLC4A10 PDP1 ZNF511 GPSM1 ONECUT1 PRDX3 CEP250 NDFIP1 ANKS3 RPH3AL PPP1R3E CTNNBL1 VILL MAST2 ILDR1 FER NECAB2 CLUL1 PABIR1 CFAP251 CCDC171 GABRR1 SOX5 MTMR10 RPS3A CNNM4 MAPKAPK5 OFD1 SUFU TSPAN6 HSD17B12 WNT7B CCSER1 CRIP2 TRIM37 NLRP1 FLOT2 TPRN PRKCH COL27A1 RHBDF1 GNB5 PAX4 SRGAP2 MINAR1 RAB26 RNF185 RNF145 E4F1 FLT4 OIT3 GID4 FUBP3 SBF2 VRK2 CCNDBP1 SGCZ RIOK1 HBEGF ARFGAP2 OSBPL5 NPHP4 FES SPIRE1 LMNA LGR6 POMGNT1 APBB1IP NOL4 SLC25A36 PRKCD PPP1R3C LMNB1 DLGAP2 RELN PAK3 SCARF1 AKT3 ONECUT2 PDZRN4 TM4SF19 FRAS1 PSMA3 OLFML2B RNF34 GTPBP2 SKOR2 CPM CHD6 PLA1A CENPT MED15 PLB1 RAB40C CTIF DOT1L MTUS2 TSPAN7 FAH BTBD10 KDR UPP1 DPYSL3 SLC6A9 C6 SH2D3C FLT1 ZNF319 MRTFB BRAT1 LOXHD1 RNF13 CABLES2 NFKB1 PPP1R12B TRIM7 NDRG3 ADAP1 INTS14 NSUN2 BPTF SUCLG1 KCTD20 FAM13A USH2A CARF IL1RAP MOCS3 PABIR2 LRIG1 PDZRN3 PDP2 NEFL CCDC152 EIF2A RHCG ADAMTS12 DGKE USP36 PNPLA2 ATF7IP ONECUT3 COL26A1 NSA2 DPYSL4 TTC7A QRICH1 WNT7A POLR1B ZNRF1
